Gene lists read by software from the paper's tables and supplementary files (Rummagene). Names were converted to human gene symbols, whatever the organism studied; row order is not kept.

Genes (10): TOP2A CXCR1 EGFR AURKA TYMS SELP CDKN1A PDE5A PDE2A PPARG
Column: pharmaceuticals-18-00667.nxml-Table_1-Cancer_Type

Genes (12): AURKA PPARG ADCY5 CXCR1 TYMS CCNA2 EGFR AURKB CACNA1C PDGFRA C5AR1 IL6
Column: pharmaceuticals-18-00667.nxml-Table_1-Classification

Genes (12): CDK1 CXCR1 C5AR1 PDE5A PLK1 TOP2A PDE2A AURKA FGF2 FABP4 TYMS IL6
Column: pharmaceuticals-18-00667.nxml-Table_1-Polar_Aqueous_Fraction

Genes (5): IL6 AURKA ADCY5 PPARG CDK1
Column: pharmaceuticals-18-00667.nxml-Table_1-Polar_Alcoholic_Fraction

Paper: PMC12115173
